Gene lists read by software from the paper's tables and supplementary files (Rummagene). Names were converted to human gene symbols, whatever the organism studied; row order is not kept.

Genes (18): ACAT2, ACSS2, AHCTF1, CDK6, FADS2, FASN, FDPS, HMGCR, KAT6A, KIF11, MAN1A2, MMAB, MVK, NUPR1, PCYT2, PNPLA3, TAOK1, VCAN
Column: peerj-14-20546-s002.csv--Gene_ids; peerj-14-20546-s002.csv--Gene_names

Genes (10): ACAT2, ACSS2, AHCTF1, FADS2, FASN, FDPS, HMGCR, MVK, PCYT2, PNPLA3
Column: peerj-14-20546-s006.csv--Gene_ids; peerj-14-20546-s006.csv--Gene_names

Genes (8): CYP51A1, DHCR24, EBP, FDFT1, GAPDH, LSS, MSMO1, SQLE
Column: peerj-14-20546-s012.xlsx-Sheet1-Gene_Symbol

Paper: PMC12782028
